Paper: PMC6249602
Source: Rummagene, which extracts columns of genes from supplementary tables. Genes are given as human symbols even where the study used another organism, and not in the table's order.

Column: jiy455_suppl_supplemental_table.xlsx-ISG_d3-GN; jiy455_suppl_supdata_file2.xlsx-ISG_d3-GN
Caption: for both ferrets and NHPs with a similar pattern of gene expression (Figure 5C, **Supplementary Table**)  Click here for additional data file
Genes (70): ADAR ATF3 BATF2 BCL2L14 BST2 CD274 CGAS CMPK2 CMTR1 DDX60 ETV7 FCGR1A FFAR2 GCA HELZ2 HERC5 HES4 ICAM1 IDO1 IFI44 IFI44L IFI6 IFIH1 IFIT5 ISG15 JUNB LGALS9 MCL1 MSR1 MX1 NAPA NMI NT5C3A OAS1 OAS2 OASL P2RY6 PARP12 PARP14 PARP9 PHF11 PLSCR2 PML RAB8A RIGI RSAD2 RTP4 SAMHD1 SCARB2 SELL SLC15A3 STAT1 STAT2 STEAP4 TAGAP TAP2 TDRD7 TENT5A TLR7 TNFAIP6 TRAFD1 TRIM14 TRIM21 TRIM25 TRIM38 TRIM5 UBE2L6 USP18 WARS1 ZBP1

Column: jiy455_suppl_supplemental_table.xlsx-ISG_d5-WikiGene_name; jiy455_suppl_supdata_file2.xlsx-ISG_d5-WikiGene_name
Caption: for both ferrets and NHPs with a similar pattern of gene expression (Figure 5C, **Supplementary Table**)  Click here for additional data file
Genes (132): ACSL1 ADAR ADM ANKFY1 ANKRD22 ARG2 ATF3 ATRIP BATF2 BCL2L14 BLVRA BST2 CD163 CD274 CD9 CDK17 CDKN1A CEBPD CGAS CMPK2 CMTR1 CSRNP1 DDX60 EHD4 ELF1 EPAS1 EPHB2 ETV6 ETV7 FCGR1A FFAR2 FLT1 GCA GCH1 GLIPR2 HELZ2 HERC5 HES4 HK2 ICAM1 IDO1 IFI44 IFI44L IFI6 IFIH1 IFIT5 IRF1 IRF2 ISG15 ISG20 JUNB LGALS9 MAFB MCL1 MSR1 MX1 MYOF N4BP1 NAMPT NAPA NCF1 NCOA3 NFIL3 NMI NOD2 NT5C3A OAS1 OAS2 OASL ODC1 OGFR OPTN P2RY6 PARP12 PARP14 PARP9 PDZD2 PFKFB3 PHF11 PI4K2B PLEKHA4 PLSCR2 PML PNRC1 PRKD2 PSMA2 PSMB9 RAB27A RAB8A RASGEF1B RBCK1 RIGI RIPK2 RNF114 RNF24 RSAD2 RTP4 SAMD4A SAMHD1 SCARB2 SELL SLC15A3 SP100 SP110 SPATS2L SPTLC2 STARD5 STAT1 STAT2 STEAP4 TAGAP TAP2 TDRD7 TENT5A TLR3 TLR7 TMEM255A TMEM51 TNFAIP3 TNFAIP6 TRAFD1 TRIM14 TRIM21 TRIM25 TRIM38 TRIM5 TXNIP UBE2L6 USP18 VAMP5 WARS1 ZBP1

Column: jiy455_suppl_supplemental_table.xlsx-Cytokines_d5-GN; jiy455_suppl_supdata_file2.xlsx-Cytokines_d5-GN
Caption: for both ferrets and NHPs with a similar pattern of gene expression (Figure 5C, **Supplementary Table**)  Click here for additional data file
Genes (46): CCL2 CCL20 CCL26 CCR1 CISH CSF1 CSF2RB CSF3R FAS HGF IFNAR1 IFNAR2 IL10 IL15 IL15RA IL17C IL17RA IL17RC IL18R1 IL1R2 IL1RN IL22RA2 IL23A IL2RA IL31RA IL36B IL36G IL36R IL4R OSM OSMR SOCS1 SOCS4 TGFA TGFB1I1 TGFBI TGFBR2 TNFRSF14 TNFRSF1B TNFRSF21 TNFRSF8 TNFSF10 TNFSF13 TNFSF13B TNFSF14 TNFSF4

Column: jiy455_suppl_supplemental_table.xlsx-Cytokines_d7-GN; jiy455_suppl_supdata_file2.xlsx-Cytokines_d7-GN
Caption: for both ferrets and NHPs with a similar pattern of gene expression (Figure 5C, **Supplementary Table**)  Click here for additional data file
Genes (78): ACKR3 CCL2 CCL20 CCR1 CD70 CISH CSF1 CSF2 CSF2RB CSF3 CSF3R CX3CL1 CXCL13 CXCL14 EPO FAS GHR IFNB1 IFNG IL10 IL12A IL12B IL12RB1 IL13RA2 IL15 IL15RA IL17A IL17C IL17F IL17RA IL17RB IL17RC IL17RE IL18R1 IL19 IL1R2 IL1RN IL20RA IL20RB IL21 IL22RA2 IL25 IL2RA IL31RA IL33 IL34 IL36B IL36G IL36R IL4 ILDR1 ILDR2 KITLG LIFR LTA OSM OSMR SLC2A11 SOCS1 SOCS7 TGFA TGFB1I1 TGFB2 TGFB3 TGFBR1 TNFRSF11B TNFRSF14 TNFRSF18 TNFRSF19 TNFRSF1B TNFRSF21 TNFRSF25 TNFRSF8 TNFSF10 TNFSF11 TNFSF13B TNFSF9 XCR1

Column: jiy455_suppl_supplemental_table.xlsx-Coagulation_d7-GN; jiy455_suppl_supdata_file2.xlsx-Coagulation_d7-GN
Caption: for both ferrets and NHPs with a similar pattern of gene expression (Figure 5C, **Supplementary Table**)  Click here for additional data file
Genes (20): BDKRB1 F10 F11 F2 F7 F9 FGB FGG HABP2 KLKB1 KNG1 PLAT PLAU PROS1 SERPINA1 SERPINA5 SERPINC1 SERPINE1 THBD VWF
